Gene lists read by software from the paper's tables and supplementary files (Rummagene). Names were converted to human gene symbols, whatever the organism studied; row order is not kept.

Genes (298): ABCD1 ABHD12B ACADS ACCS ACSS3 ACVRL1 ADAMTSL3 ADHFE1 ADRA1A ADRA1D AFF2 AGBL2 ALDH16A1 ANKK1 ANKS6 APC2 APCDD1 APCDD1L AQP3 ARFGAP2 ARMCX4 ASPG B3GALNT1 B3GNT7 BCAP29 BCAP31 BCL9L BHLHA9 BMERB1 BOLA1 BTG3 C1QL2 C1QL3 C20orf204 C2orf69 C6orf62 CADM2 CAPN2 CBR1 CBR3 CD14 CD8A CDHR1 CDX1 CFAP57 CGB7 CHCT1 CHGB CHST7 CIDEA CKAP4 CLDN18 CLDN7 CLIP3 CNRIP1 COX4I2 CPXM1 CRYGD CSRP2 CXCL1 CXCL14 CXCL2 CXXC4 DCAF12L2 DCAF4 DEUP1 DIRAS2 DISP2 DLC1 DLEC1 DMC1 DNAJA4 DNAJC10 DNASE1L2 DPPA5 DSCAML1 DUOX2 DUOXA2 DUSP23 DYDC1 DYDC2 DYNLT3 EBNA1BP2 EGFL6 ELMO1 ENO3 EOMES ERCC6 ERN2 EVC EXOC3L1 EXOC3L2 FAM53A FBXO30 FCHSD1 FFAR4 FGF4 FGF5 FLRT2 FMN2 FOXB2 FOXE1 FREM2 GAB4 GAL3ST3 GALC GDAP1L1 GFRA3 GJA3 GNE GNG4 GOLM2 GPR26 GPRASP3 GRHL2 GSTM4 GSTO2 GTF2I GUCY1B1 H2AJ H2BC12 H2BC26 H2BW1 HAPLN1 HLTF HMCN1 HMGN1 HNF1B HOXA11 HOXC12 HOXD3 HPDL HSPA12B HSPB1 HSPB6 HTR6 IL12B INPP5D IQCK ITGB8 JPH3 KAZALD1 KCNC3 KCNH8 KCTD17 KIF6 KLHL34 KNOP1 KRABD3 LDHAL6A LEF1 LHX2 LRFN5 LRRC10B LVRN LY6K LYPLAL1 MADCAM1 MALL MAP7D3 MCCC2 MEIS1 MIER2 MINDY4 MLLT1 MMAA MMP14 MNMIP1 MOCS1 MRGPRF MSH4 MSX2 MT1M MYNN NBL1 NEGR1 NEUROG3 NEXN NID1 NIPSNAP3B NKX6-1 NMI NOC3L NPEPL1 NPW NQO1 NRN1 NSUN7 NTM NUDT15 NUDT9 OAZ2 OTP PABPC3 PABPC5 PALM2AKAP2 PAX1 PAX6 PDGFRL PDLIM4 PEX11A PLAAT5 PLCL2 PLCXD3 PLPPR5 PLS3 PPP3CC PROSER3 PRRT3 PTER PTPRB PXMP4 QRFPR RAB22A RAB5IF RASGRF2 RAX RERG RGL3 RIMS4 RNASE4 RNF208 RORB RPRM RPS23 RYR1 S100A6 S1PR1 SCTR SDHAF3 SERP2 SFRP2 SHISAL2B SLC16A11 SLC16A12 SLC16A14 SLC17A9 SLC25A51 SLC47A1 SLC6A7 SLC7A14 SLC7A3 SLC7A4 SLIT3 SLITRK2 SMIM43 SNX7 SPTSSB SSC4D SSTR4 STC2 SV2C SYCP1 SYT9 TAFA5 TAL1 TBX18 TCIRG1 TENT5B THBS1 TKTL2 TLE1 TLR2 TLX3 TM6SF1 TMEM158 TMEM266 TMEM38B TMEM62 TMEM92 TNFRSF8 TRIM58 TRIM71 TUBA1C UFL1 UPB1 USP29 USP44 VWC2 WDR93 WNT3A WNT7A WSCD2 XKR7 YY2 ZBTB46 ZC3HAV1L ZDBF2 ZDHHC15 ZMYM1 ZNF274 ZNF365 ZNF454 ZNF502 ZNF518B ZNF747 ZSWIM2 ZSWIM5
Column: cd-25-0761_supplementary_table_7_suppst7.xls-ISUP_grade-feature

Genes (9): CATSPERE DPH1 ELL3 ETFA LYPLAL1 PRMT6 PUF60 RSPH14 SPEF2
Column: cd-25-0761_supplementary_table_7_suppst7.xls-psa_categorical-feature

Genes (45): ADAD2 ALDH1A2 ALDH1A3 ANPEP ARL9 BMP4 C1QTNF1 CBR3 CCNF CLIP4 COL6A5 CPNE4 CPXM1 CPZ CRACR2A ERN2 FABP5 FES FLNC GADL1 GREM1 HEATR4 HMX3 HSD17B14 IL17D MAGEE1 MOXD1 NEUROG1 NINL NPPB PARP6 PDE8B PKP1 PLEKHA4 PLPP2 REX1BD RHBDD1 RIOX1 SEPTIN9 ST8SIA4 TMUB1 TNFRSF6B UPB1 VTN ZNF365
Column: cd-25-0761_supplementary_table_7_suppst7.xls-CHD1_cna_loss-feature

Genes (9): ADGRD2 ATG9B DOCK5 ENTPD4 FLRT2 GJA4 NOS3 SFTA3 XPO7
Column: cd-25-0761_supplementary_table_7_suppst7.xls-NKX3-1_cna_loss-feature

Genes (9): ACSS3 AOX1 C1orf87 CA3 EPHX3 ESRP1 GPR75 MTDH PRDM14
Column: cd-25-0761_supplementary_table_7_suppst7.xls-MYC_cna_gain-feature

Genes (20): ALDH1L1 ARHGAP20 ATAD1 C1QTNF1 CPNE8 EGFLAM GPER1 IL36R KLK13 KLLN NEU1 PDPN POM121L2 PTEN PTPN18 SNX30 STAMBPL1 TAS1R3 UPP1 ZNF135
Column: cd-25-0761_supplementary_table_7_suppst7.xls-PTEN_cna_loss-feature

Genes (91): ADCY4 AKAP19 ANKRD31 ANKRD45 APOLD1 ARPC1B ATF7 ATF7IP BASP1 BORCS5 BTBD3 BUD31 C12orf60 C1orf87 CCKBR CD200 CFAP161 CHST6 CREBL2 CYP11A1 DDX47 DERA DLEC1 DPF1 DUOX2 DUOXA2 DUSP16 ETV6 EZHIP FAAP20 FAM110B FLRT2 FOXL2 FOXL2NB FUT2 GFM2 GOLT1B GPR19 GPR83 GYG1 H2AJ HEBP1 HFM1 HRH2 HSD17B14 INPP5F KCNE3 KIF3A KLC2 LRP6 LRRN4 LVRN LYPLAL1 MAFA MAGOHB MAMSTR MANSC1 MAOB MBOAT1 MED21 MIXL1 MLF2 MYO19 NDUFA6 NPHS2 NSA2 NUCB2 NUDT9 PDAP1 PIGW PKDREJ PLCL2 PLEKHA4 POC5 PTGDR RGCC SLC34A2 SNCAIP SPC25 ST8SIA3 STAT3 SVIP TENT5B TMEM185A TNFRSF1B VPS39 WBP11 WFDC2 ZNF577 ZNF660 ZNF711
Column: cd-25-0761_supplementary_table_7_suppst7.xls-CDKN1B_cna_loss-feature

Genes (9): DLEC1 FNDC3A GPR88 INTS6 KCNH2 NAA16 PITPNM1 SLC17A9 ZNF516
Column: cd-25-0761_supplementary_table_7_suppst7.xls-RB1_cna_loss-feature

Genes (108): ADAD1 ADAMTS7 AMPD3 ASPNAT ATG9B BCAT2 BCL3 BCL6B C1orf146 C20orf204 CACNA2D2 CAPN2 CARD9 CATSPERT CCDC122 CCNA1 CD44 CDH3 CDHR5 CEP41 CHCT1 CIMAP3 CMTM2 COL21A1 CYP7B1 DCHS2 DERL3 DNLZ DPEP3 DYRK2 EOMES FAM181B FBLL1 FLNC FOXA2 GALT GPRASP3 GPX7 HAS3 HEYL HOXC10 HPGD HSD17B14 HTRA3 IL17D IL1RAPL2 JPH3 KIF5A KLHL13 KLRG2 KRABD3 LACC1 LAGE3 LOXHD1 LTBP2 LY75 MINDY4 MMP16 MRGPRG NINJ2 NLRP14 NMNAT2 NOS3 NPR2 NRN1 OSR1 PDE9A PITPNM1 PLEKHA4 POU3F2 PRSS27 PTH2R PTK6 RAB12 RAB39B RBFOX3 RORB SALL1 SDHAF3 SEPTIN5 SFRP5 SHCBP1L SLC25A20 SLC27A6 SLCO3A1 SORD SOX5 SPATA22 SPMIP6 SVOPL SYCP2L TFCP2L1 UBE2QL1 UNKL VAT1 VAT1L VSX1 WDR86 WFDC2 WHRN WNT3 ZC3HAV1L ZIK1 ZNF135 ZNF214 ZNF454 ZNF785 ZNF808
Column: cd-25-0761_supplementary_table_7_suppst7.xls-CDH1_cna_loss-feature

Genes (220): ACRBP ACTL10 ACVRL1 ADAD1 ADAM32 ADRA2B ADRB3 AFF2 AGTR1 AIFM2 ALKAL2 ALOX12 ANXA2R APEH ARX ATP10A B3GALT4 BFSP1 BMP4 BNC1 BRCA1 BRINP2 BSCL2 BTBD19 C16orf86 C1QTNF4 C9orf50 CA4 CALHM2 CARD9 CCDC170 CCDC60 CD38 CD44 CFAP251 CHRNA4 CHRNB1 CHST9 CLCN7 CLMP COL21A1 CPPED1 CRIP3 DCAF12L2 DKK1 DLX5 DNAJC5 DPP10 DRD3 EBF1 ECHDC3 EIF4E1B EN2 ENKD1 EPN3 EPO ESR1 ESRRB ESYT3 FAM110C FBXO38 FBXO39 FCHSD1 FGF11 FHL1 FKBP1B FOXA2 FSIP1 FUT9 GALNT16 GFI1 GPC6 GPM6A GRM2 GSTO2 GTF2A1 GUCY2D H2AC1 H2BC1 H2BC9 H3C7 HEATR4 HENMT1 HEYL HIC1 HNF1B HOXC12 HOXC9 HOXD1 HOXD11 HTR2C HTR5A IL12B IQSEC3 IRAK3 ITGA4 KCNAB3 KCNH4 KLHL14 L1TD1 LGALS1 LRP1B LRRC23 LRRC8D LRRK2 MAFB MAMSTR METTL17 MIXL1 MPPED1 MSH4 MTMR7 MTNR1A MUC6 MVB12B MYL11 MYOZ3 NAPRT NCOA4 NDRG2 NDUFA5 NEUROG3 NEXN NFASC NLGN4X NMI NMNAT3 NPM2 NPY1R NR0B1 NRROS NT5E ONECUT1 OR2L13 PABPC5 PCSK1 PDE1C PDLIM4 PDPN PEX11A PHF11 PHLDA3 PLEKHB1 PLSCR2 POU4F3 PTPN18 RAB11FIP4 RAB38 RAB39B RADIL RASL11B RCN3 RERG RGMA RGS16 RGS17 RGS22 RIOX1 RNF208 ROBO1 RSPH9 RYR1 SCN9A SCUBE1 SFRP1 SFRP2 SLC12A4 SLC13A5 SLC2A4 SLC2A9 SLC6A7 SLFN11 SLITRK5 SNCA SNCB SNRPN SNURF SOHLH1 SPAG16 SPMIP5 SSTR5 STK32B STX16 SVOPL SYMPK SYN2 SYNDIG1L TAS1R3 TCEA2 TCIRG1 TDRD1 TEKT3 TEX28 TKTL1 TMEM102 TMEM178A TMEM204 TNFRSF8 TNK1 TP73 TPM2 TRIM58 TTI2 VSTM2A WBP2NL WDR93 WFDC2 WNT3 XKR4 ZGLP1 ZIC3 ZIK1 ZMYND10 ZNF232 ZNF518B ZNF528 ZNF532 ZNF681 ZP3 ZSCAN5A
Column: cd-25-0761_supplementary_table_7_suppst7.xls-TP53_cna_loss-feature

Genes (898): ABCA3 ABCB1 ABHD12B ABO ACAT1 ACAT2 ACCS ACD ACE ACKR3 ACOT12 ACOT9 ACP5 ACSF2 ACSS3 ACTRT3 ACVRL1 ADAM30 ADAMTS10 ADAMTS12 ADARB2 ADCY1 ADCY4 ADGRL4 ADPRH ADRA1B ADRA2B AFAP1L1 AGPAT2 AHCYL2 AIRE AK1 AKAP19 AKR1B1 AKR7L ALDH16A1 ALDH1A3 ALOX12 ALX1 AMOTL1 ANKAR ANKK1 ANKRD23 ANKRD45 ANKRD53 ANO7 AOX1 APC2 APCDD1 APCDD1L APEH AQP3 AQP5 ARAP1 ARFGAP3 ARHGAP27 ARHGDIG ARHGEF25 ARHGEF3 ARHGEF4 ARL9 ARSA ARX ASB8 ASCL2 ASCL4 ASRGL1 ASTE1 ATG9B ATL3 ATOH1 ATP10A ATP2B2 ATP2B4 ATXN1 ATXN7L1 AURKC AVPR1B AXIN1 B3GALNT1 B3GNT7 BAALC BARHL2 BCL9L BEST4 BHLHE22 BHMT2 BLCAP BMI1 BMP3 BMP8A BNC1 BOC BOLA1 BRAF BSPRY BST1 BTG4 C1QTNF12 C1orf87 C1orf94 C20orf204 C2CD4B C3orf52 C3orf62 CA3 CA8 CALCB CALHM6 CAMK2B CARD9 CARTPT CASP2 CASR CATSPERE CATSPERZ CAVIN1 CBARP CBX7 CCDC181 CCDC81 CCDC83 CCDC88C CCK CCM2 CCND1 CCNI2 CCNO CCR10 CD109 CD14 CD38 CD40 CDH23 CDHR1 CDHR5 CDO1 CDX1 CFAP100 CFAP161 CFAP300 CFAP44 CFAP65 CFAP74 CGREF1 CHAD CHCHD5 CHCT1 CHMP1A CHRNB1 CHRNB4 CHST13 CHST6 CIART CIBAR1 CIDEB CIMAP2 CIMIP2C CKLF CLCN4 CLDN5 CLDN6 CLEC14A CLIP3 CLIP4 CLMB CMTM2 CMTM8 CNMD CNR2 CNTFR CNTNAP1 COG2 COL16A1 COL7A1 COL9A1 COLEC11 COMP COMT COPZ2 COX4I2 COX6A2 COXFA4L3 CPD CPEB1 CPNE4 CPT1B CPXM1 CR2 CRACR2B CREB3L1 CRIP3 CRYBA2 CRYGD CSGALNACT1 CSNK1G2 CSRP1 CSTPP1 CTBP1 CTNNAL1 CTSF CXCL14 CXCL2 CYB5R2 CYP11A1 CYP1B1 CYP27A1 D2HGDH DAW1 DCAF4 DCBLD1 DEUP1 DGCR8 DHCR24 DHCR7 DHDH DHRS3 DIDO1 DISP2 DLEC1 DLEU7 DLX1 DMGDH DMRTA2 DNAAF6 DNAH10 DNMT3A DPH1 DRAM1 DRC1 DRC11 DTX3L DUSP5 DUSP8 DYNLT3 DYNLT5 E4F1 EBF2 ECEL1 EDAR EFS EGFL6 EHBP1L1 EHHADH EIF1B EIF4E3 EIF4EBP1 ELF4 ELL ELL3 ELMO1 EMILIN1 EMX2 EPHB6 EPHX3 EPS8L1 EPSTI1 ERI2 ERICH5 ERN2 ESRP1 ESRRG ESYT3 ETV1 EVC EVC2 EXO5 EYA4 FADS1 FAIM2 FAM162B FAM181B FAM217A FAM217B FAM228A FANCD2OS FBP1 FBXO17 FCHSD1 FEZF1 FGF2 FGF5 FGF8 FGFRL1 FILIP1L FKBP11 FLRT2 FLT3 FOXD3 FOXG1 FOXI2 FOXR1 FTHL17 FUT2 FYN FZD9 GAL3ST3 GAMT GANC GAPDHS GAREM2 GATA2 GATA3 GATA4 GATM GCM2 GDAP1L1 GDF6 GFRA3 GGH GGT1 GHR GHSR GIPC2 GJA3 GJA4 GLB1L3 GLUL GNB4 GNE GNPNAT1 GPC5 GPER1 GPR135 GPR143 GPR150 GPR27 GPR75 GPRASP1 GPRASP3 GPRIN1 GPX3 GPX7 GRAMD4 GRHL3 GRTP1 GSTM2 GSTP1 GUCY1B1 H2BW1 H3C1 H3C11 H3C12 H3C6 H3C8 H4C1 H4C13 H4C4 HAAO HAPLN3 HES5 HEY1 HEY2 HEYL HIF3A HJV HLTF HLX HM13 HOATZ HOPX HORMAD2 HOXA2 HOXA3 HOXA7 HOXA9 HOXB7 HOXB9 HOXC11 HOXC12 HOXC4 HOXC5 HOXC6 HOXD10 HOXD13 HOXD3 HPD HPDL HPN HRAS HRH2 HS6ST1 HSF4 HSF5 HSPA1A HSPA1L HTATIP2 HTRA3 ICAM1 ICAM4 ID4 IER3 IFFO1 IFNLR1 IFT57 IGSF9 IGSF9B IKZF1 IL10RA IL12B IL17C IL36R IMPACT ING1 INPP5F IRAK1 IRAK2 IRAK3 IRF2BP1 IRF5 ISG15 ISL2 ITGA4 ITPRIPL1 ITPRIPL2 IVD JAK3 JAKMIP1 JMJD8 JOSD2 KANK3 KBTBD11 KCNAB3 KCNC3 KCNE1 KCNE3 KCNE5 KCNH5 KCNIP3 KCNK5 KCNQ1 KCNS1 KCP KIAA1210 KIAA1614 KIF17 KIF19 KIF6 KIFAP3 KLF16 KLF8 KLHDC7B KLHDC8A KLHDC8B KLHL33 KLHL34 KLK10 KLK13 KRT7 KRT72 L1TD1 LAMP3 LAYN LBX2 LDAH LDHAL6A LHX1 LMAN1 LOXL1 LPAR1 LPIN1 LRRC26 LRRC55 LRRC75B LRRN4 LSP1 LTB4R LTB4R2 LTF LVRN LY6K LY75 M1AP MACF1 MAGEF1 MAMDC2 MAP7D2 MARCHF10 MARVELD1 MATN4 MECOM MEGF8 MESP2 METTL24 MFSD2A MGARP MIER2 MINDY4 MIXL1 MMP23B MNMIP1 MOB3B MOCOS MOV10L1 MPPED1 MRAS MRGPRF MS4A15 MSANTD1 MSH4 MSX1 MT1A MTDH MTMR7 MTSS1 MVB12B MYBL2 MYF5 MYO15B MYOCD NAPEPLD NCAM2 NDRG2 NEBL NEK11 NGB NID2 NIPAL4 NKAP NKAPL NKX2-5 NMI NOD1 NOS3 NOTO NOTUM NOX4 NOXA1 NPAP1 NPHS2 NPR3 NPW NR2E1 NRN1 NRTN NSD1 NSUN7 NT5C1A NT5C2 NUDT19 NUDT9 NUP62CL OAT ODAD3 OGG1 OLIG2 OLIG3 ONECUT1 OPLAH OR2C3 OSBPL5 OSR2 OTP OTX2 OXGR1 P4HA2 PABPC3 PANK4 PAPOLB PAQR4 PAQR5 PARD6A PARP9 PARVB PAX3 PAX7 PAX9 PCDH9 PCDHGA1 PCDHGA12 PCDHGA2 PCDHGA3 PCDHGA4 PCDHGA5 PCDHGA6 PCDHGA7 PCDHGB1 PCDHGB2 PCDHGB3 PCDHGB4 PCDHGC3 PCDHGC4 PCK2 PCOLCE2 PDE12 PDIA2 PDIA3 PDK2 PECR PEX11A PEX6 PEX7 PGBD1 PGCKA1 PGLYRP1 PHETA1 PHOX2A PIR PISD PLAAT1 PLAAT5 PLAUR PLBD1 PLEC PLEKHF1 PLXNB2 PNMA8B PNPLA7 POGLUT3 PON1 PON3 POU2AF3 POU3F3 POU4F2 PPP1R2B PPP1R36 PPP1R3D PRAME PRDM1 PRDM13 PRDM14 PRELID2 PREX1 PRLHR PROM1 PRPH PRR15 PRR19 PRR23A PRR23C PRRT4 PRSS27 PSKH2 PSMA8 PSMD5 PTCHD1 PTHLH PTPN13 PTPRB PTPRE PUF60 PXMP4 PYGL RAB12 RAB37 RAB39B RABAC1 RALYL RAPGEF5 RARRES1 RARRES2 RASGEF1C RASL10A RASL11B RASL12 RBM44 RBP4 RBP7 RBPJL RCC1L RCN3 REC8 RECQL4 RERG RGL3 RGMA RGS2 RGS20 RGS22 RHBDD1 RHBDF1 RHCG RHOD RIMS3 RINL RIPK3 RIPPLY3 RNF157 RNF207 RNLS RNPEP RNPEPL1 RPL31 RSPH6A RSPO3 RTN1 RUNDC3B RUNX3 S1PR3 SACK1C SALL4 SCGB3A1 SCT SCUBE1 SCUBE2 SDHAF3 SEC31B SEMA5B SEPTIN11 SERP2 SERPINB1 SERPINB9 SETD6 SEZ6L SFRP2 SFTA3 SGIP1 SH2B3 SH2D3A SH3GL3 SH3PXD2A SH3RF2 SH3RF3 SHANK2 SHISAL2B SHROOM4 SIDT1 SIM1 SIM2 SLC12A8 SLC13A3 SLC16A13 SLC16A3 SLC16A5 SLC17A9 SLC25A43 SLC26A5 SLC27A2 SLC2A14 SLC2A2 SLC34A2 SLC36A4 SLC38A3 SLC43A3 SLC49A3 SLC4A11 SLC7A14 SLC7A3 SLC7A4 SLCO4C1 SLFN11 SLIT3 SMARCC2 SMIM24 SMO SMOC1 SMYD2 SMYD3 SNAPC2 SNTB1 SNX11 SNX7 SOD3 SOX11 SOX8 SP5 SP9 SPAG16 SPAG4 SPATA33 SPATA6 SPIDR SPIN2A SPMIP4 SPMIP5 SPOCK2 SPON1 SPRED3 SPTSSB SRD5A2 ST6GAL2 ST6GALNAC5 ST8SIA2 ST8SIA3 ST8SIA5 STEAP3 STOM STOML1 STOX2 SULF2 SUSD4 SYCP1 SYCP2 SYCP2L TAC1 TACC2 TAF7L TAL1 TAMALIN TASOR TBX1 TBX15 TCEA2 TCF15 TCIRG1 TERT TET2 THBS4 TLX3 TMC5 TMEM106A TMEM121B TMEM145 TMEM169 TMEM255A TMEM87A TMLHE TMPRSS12 TMPRSS2 TNFRSF10C TNFRSF8 TNFSF11 TNK1 TNPO3 TOR4A TOX2 TPM4 TRADD TRAP1 TRH TRIB2 TRIM68 TRIM72 TRPC5 TSSK3 TTBK1 TTLL10 TTLL6 TUBB6 TULP1 TVP23A TXLNG UBALD1 UBE2J2 UBXN10 UCHL1 UCN ULBP3 UNK UPB1 UPP1 USP29 USP35 UXT VAMP5 VSIG10L VSIR VSX2 VWCE WASHC3 WDR86 WDR88 WDR93 WFDC2 WNT10B WNT3 WWP1 WWTR1 XRCC3 ZAP70 ZC2HC1C ZFP36 ZFP36L1 ZFP41 ZFP42 ZFP90 ZFYVE21 ZIC1 ZIC2 ZIC5 ZNF114 ZNF154 ZNF169 ZNF232 ZNF233 ZNF274 ZNF300 ZNF319 ZNF341 ZNF382 ZNF432 ZNF454 ZNF544 ZNF552 ZNF57 ZNF577 ZNF586 ZNF614 ZNF655 ZNF660 ZNF662 ZNF665 ZNF750 ZNF804B ZNF843 ZPBP ZPBP2 ZSCAN12
Column: cd-25-0761_supplementary_table_7_suppst7.xls-pga-feature

Genes (93): ADAMTS5 ADRA1B AJAP1 AMPH ANKRD34B ANKRD6 ARHGAP22 AVPR1A C1QTNF1 CCNJL CDCA7 CDCA7L CDH4 CEP15 CHST2 COL4A1 COL4A2 CPNE8 CRHR1 CRMP1 CYP2S1 DACT2 DMRT3 DSCAML1 EDN3 EFEMP2 ELMO1 EN2 EVA1A FAM110C FEV FEZF2 FLI1 FZD1 FZD10 GPX3 GREM1 GRM7 HMCN1 HSPB1 HTR5A IL10RA IL17D IRF8 ISM1 KCNH8 KCNIP1 KCNQ3 KCNS3 KIAA1614 KLK13 LPCAT2 LRRC32 MAP7D3 MARCHF11 MCF2L MCF2L2 MGLL MSX2 NEUROG3 NKX2-1 PALM2AKAP2 PAX1 PAX5 PDE4B PDE4D PHACTR3 PHOX2B PLPPR1 PRDM16 RYR3 SCN3B SEPTIN9 SERTAD4 SEZ6L SHROOM4 SLCO3A1 SPSB4 SULF2 SULT4A1 TDRD1 TIAM1 TM6SF1 TMEM163 TMEM74 TOX TRPC3 UBASH3B UPP1 VASH1 VLDLR WT1 ZNF536
Column: cd-25-0761_supplementary_table_7_suppst7.xls-T2E_fusion-feature

Paper: PMC13725346 (part 2 of 2)
